Gene lists read by software from the paper's tables and supplementary files (Rummagene). Names were converted to human gene symbols, whatever the organism studied; row order is not kept.

Genes (178): ABHD11, ABLIM3, ACTR6, ALG3, AP4E1, AP4M1, ATP6V1G1, ATXN7, AZIN1, BATF, BCL6, BCL9L, BHLHE40, BRD2, C17orf58, CABLES1, CAP2, CBR4, CCND1, CD180, CD47, CD55, CEBPB, CGN, CHCHD5, CHD6, CLDN9, CLMN, COL2A1, CPB2, CRIP1, CTDSP1, CUEDC1, CUX1, DAPL1, DCN, DHX15, DNPEP, DUSP6, EFCAB14, EFNA1, ELAPOR1, ELF3, EPS15L1, ERH, ESR1, ESRP1, ESRP2, ESYT2, FAM174B, FBP1, FBXL18, FOS, FOXA1, GALNT10, GPATCH2, GPR26, GPR37L1, GPR68, GRHL2, GSE1, H2AC15, HES1, HILPDA, HK1, IER5, IKBKG, INPP4B, IP6K3, IRF2BPL, KCTD3, KEAP1, KICS2, KL, KLF10, KRT8, KRT85, LAMB1, LRATD2, LRP10, LRP5, LYRM1, LYZL1, MBTPS1, MDM2, MIDEAS, MREG, MYC, NAB2, NAT9, NBPF1, NINJ1, NRCAM, OLFML3, P2RY2, PAWR, PCDH1, PCYT1A, PEX11B, PGS1, PHLDA3, PIEZO1, PIGP, PKM, PLEKHA6, PLEKHA7, PLEKHF2, POLR1G, PPIAL4F, PPP1R15B, PRDM4, PREX1, PRKAB2, PRKRIP1, PRLR, PSRC1, PTGR2, PTPRJ, PUM2, REEP3, RGL2, RHOH, RNF43, RXRA, S100G, SACK1B, SDC4, SELENBP1, SEMA3C, SH2D4B, SIAH2, SIDT1, SIPA1L3, SIRT4, SKIL, SLC1A2, SLC25A40, SLC38A2, SLC39A1, SLC7A13, SPDEF, SPRED2, STC2, SYPL1, SYT12, SYTL2, TAC4, TEDC1, TFF1, TGIF1, TM4SF18, TNFRSF11B, TOB1, TRIB1, TRIM33, TRPS1, TTC9, TUBA1C, UBE2D3, UCP3, UQCR10, USP3, VAV2, VTCN1, VWC2L, VXN, WASHC5, WBP4, WWP1, XBP1, ZBTB1, ZBTB10, ZDHHC7, ZFHX3, ZFP36L2, ZHX2, ZNF444, ZNF750
Column: thnov09p6501s2.txt--Symbol
Caption: Supplementary table 2  Click here for additional data file

Genes (30): CTCF, EGR1, ELF1, ESRRA, FOSL2, FOXM1, GABPA, GTF2F1, HDAC2, HSF1, JUN, JUND, MAFK, MAX, MAZ, MNT, MTA1, MYC, NR2F2, PML, RAD21, REST, RFX5, SIN3A, SRF, TAF1, TCF12, TCF7L2, TEAD4, ZNF217
Column: thnov09p6501s3.txt--TF
Caption: Supplementary table 3  Click here for additional data file

Paper: PMC6771234
